Paper: PMC5928069
Gene lists read by software from the paper's tables and supplementary files (Rummagene). Names were converted to human gene symbols, whatever the organism studied; row order is not kept.

Column: 41424_2018_15_MOESM1_ESM.xlsx-SupplTable1-Supplementary_Table_1_Estimated_prevalence_of_mutated_genes
Caption: mutations per tumor sample was calculated for our cohort of 16 patients (Supplementary Table **S1**)  Supplementary Tables
Genes (41): MDM2 PBRM1 KRAS MUC16 FAM47A BRAF FGFR2 PTEN CDH1 ARID1A NRAS FGFR3 SMARCA4 NF1 IDH1 SMAD4 TP53 AXIN1 STK11 GNAS RNF43 ATM FAT1 CTNNB1 ERBB2 PIK3CA ADAMTSL3 ROBO2 FBXW7 BRCA1 CDKN2A ARID2 MET BAP1 APC EPHA2 IDH2 ERBB3 ELF3 MUC4 TERT

Column: 41424_2018_15_MOESM1_ESM.xlsx-SupplTable5-Unnamed_2
Caption: mutations per tumor sample was calculated for our cohort of 16 patients (Supplementary Table **S1**)  Supplementary Tables
Genes (20): TP53 RNF43 SMAD4 MET MUC4 ARID2 GNAS ELF3 FGFR3 PIK3CA SMARCA4 BAP1 NF1 ARID1A PBRM1 FAT1 PTEN EPHA2 FAM47A ERBB3

Column: 41424_2018_Article_15.nxml--Gene
Caption: as potentially relevant in targeted cancer therapy were assessed as well. In 6/16 patients (**3**)  Potential therapeutically relevant mutationsEPHA2ERBB3PTENMETFGFR3PIK3CA
Genes (6): FGFR3 ERBB3 EPHA2 PIK3CA PTEN MET
